Paper: PMC2996947
Source: Rummagene, which extracts columns of genes from supplementary tables. Genes are given as human symbols even where the study used another organism, and not in the table's order.

Column: 1471-2164-11-419-S3.XLS-Sheet1-Table_S3_Decreased_Myc_Activity
Caption: decreased transcriptional activity of MYC through multiple mechanisms. Decreased MYC activity can correctly explain **3**  Additional file 3Table S3: Decreased Myc Activity; table  Click here for file
Genes (352): LAMC2, NUAK1, PPP1R15A, TIMM23, EIF4A1, DNAJB1, P4HA2, NOP58, MSH6, LAMP2, FASN, RIOX2, HBP1, OS9, TIPIN, E2F1, SHMT1, PA2G4, LSM4, CKS2, ADCY9, LXN, HSPA4, SOD2, STXBP1, LTA4H, MCM7, ELOVL6, TOPBP1, EXOSC4, COL5A2, CTSB, NT5DC2, GRPEL1, TUBA1C, PLA1A, MXD4, CDC25A, MRPL23, DDX10, PRRG2, PSAT1, HMGN2, NME1, UBE2R2, UBE2S, SNRPD1, GPI, IER3, FOSL1, YWHAE, AKAP1, GNL2, ASNS, IMP3, IDE, EIF2S1, CRYAB, CDC50A, GRSF1, YWHAH, PFKP, NIFK, CCT6A, PDZK1IP1, CDKN1B, SFXN1, CRIPT, BOP1, ZSWIM8, CYFIP2, SQOR, PRPS1, CDK2, CAV1, CDC6, THOC5, ITGB4, MRPL12, HK2, ADD1, EIF4E, RFC1, EIF4G1, B4GALT7, LAMB2, ERBB2, HSP90AA1, POLD2, SMC4, TIMM17A, FKBP4, JPT1, NFKBIL1, ASS1, IARS1, UHRF1, TFAM, RUVBL1, ACAA1, DDX50, RRP15, PPAT, CLU, PDIA5, SPTAN1, TUBB, CD47, MT2A, ATR, STIP1, DKC1, ADK, GGH, NAP1L1, MCM5, PAWR, EIF2B3, FTL, BYSL, TAF1D, UBE2L3, SH3BGRL, ATP5MC3, CEBPA, C6orf136, RRP1B, MAD2L1, WDR43, CCNG2, C17orf58, CSF1, CHEK1, MGST1, HSPH1, TXNL4A, LAP3, RFC2, UMPS, XRCC3, DENND2B, TPI1, NUDC, E2F2, MCM3, METTL9, ENO1, FXR1, RRP9, C1QBP, BUB1, ATP5IF1, GTPBP4, CDC7, TFRC, CKS1B, DDX18, TFDP1, CCNE1, UTP18, TMCC1, MRE11, QSOX1, IMP4, HNRNPD, DKK1, STMN1, CDC20, EZH2, APP, TCERG1, HSPA14, TOP2A, PSMD7, NRAS, INHBA, CDCA8, LRRN1, LDHA, CDC25C, BRCA1, E2F3, FABP5, SLC19A1, WDR12, RABAC1, SERINC3, PAICS, CUL1, TOMM40, TRMT5, STAT2, HMGA1, TCF25, LSM7, CSRP2, GRWD1, PERP, PPAN, POLR1B, PNO1, DDX21, H4C14, DHX37, MIF, LDHB, CCT3, TM4SF1, MKI67, IFRD2, EFNA1, EIF5, TNC, CCND1, THOP1, ITGB5, DHFR, PMEPA1, NOLC1, EGFL7, UNG, EBNA1BP2, RANBP1, NOP56, RCC1, TIMM10, SLC2A1, TPM1, CDT1, ADRM1, EI24, PMP22, VAMP3, SRM, UTP4, CYCS, PPRC1, NUCB1, COL18A1, PPARA, TIMP2, RSL1D1, CACNB3, NUP93, TRAP1, EXOSC2, MSH2, PHB1, ARHGEF2, SAC3D1, NUCLEOLIN, HSBP1, NBN, DDIT3, CDKN2B, PELI1, CDK4, EMG1, SEC14L2, RXRB, ACO1, SLC29A2, SURF6, PGK1, HSPD1, PIK3C3, HSPA8, CDCA7, PTMA, MKRN1, GART, SH3GLB2, DCAF13, WDR3, CCNA2, EIF5A, SCYL1, AARS1, GPSM1, NDUFAF2, TOP1, CAST, MCM6, KRR1, SRSF2, TK1, C6orf62, MTHFR, IPO4, DDAH2, RBM39, FN1, NIBAN1, HELLS, NDRG1, CTPS1, PCK2, PPIF, NSUN2, EIF4EBP1, SETD6, EIF3B, FOXN3, F2R, ATAD3A, TMEM97, TRIP13, TAX1BP1, NDUFS1, ODC1, MYC, MYO1C, CCNB1, CD9, PARP1, PAK1IP1, PRIM1, RRS1, RASA3, ABCA3, GNL3, SEMA4A, POLA2, CDKN1C, TMPRSS2, PICALM, HLA-A, ATP6V1G2, ATP9A, MRTO4, XPO1, CCND3, ARHGEF26, HSPA9, NOP16, NDC80, POLD1, NDUFS6, NAGLU, HSPE1, NDUFAF4, BZW2, BMI1, PHTF2, FTH1, UTP14A, FKBP5, GCSH, SCARB1, ABCE1, NUP85, IFI35

Column: 1471-2164-11-419-S12.XLS-Sheet1-Table_S8_Decreased_Transcriptional_Activity_of_E2F1
Caption: 70, and 76 in BT474, T47D, SKOV-3, and LNCaP, respectively (Figure 4, Additional file **12**)  Additional file 12Table S8: Decreased Transcriptional Activity of E2F1; table  Click here for file
Genes (83): RAD54L, MCM7, MT1G, CDK2, TRMT13, SRSF2, HMGB1, TK1, PSAT1, BUB1B, E2F3, LIG1, RAD51, TOPBP1, NUCLEOLIN, BRCA1, CCNA1, RRM1, MCM10, CDC6, CDC25A, CCNB2, PCLAF, EZH2, CCNB1, MLH1, NDC80, CDKN2C, POLA2, TTK, PCNA, HMGB2, GINS1, RFC3, SMC4, PRIM2, DUT, UNG, MCM3, TYMS, TIMELESS, RPA2, MSH2, TFRC, ARHGEF26, HLTF, LMNB1, FEN1, TOP2A, UMPS, CDKN1A, FH, PRKDC, MCL1, CASP2, CDC45, CALM2, PTTG1, CBX5, CCNE1, CDC20, RFC4, RAD51AP1, MKI67, E2F8, MCM5, DNMT1, POLA1, DHFR, DBF4, RRM2, UHRF1, CCNA2, E2F7, SIVA1, PRIM1, PMAIP1, CYC1, CHEK1, CCND3, KIFC1, MCM6, RFC2

Column: 1471-2164-11-419-S10.XLS-Sheet1-Table_S6_Increased_Transcriptional_Activity_of_RB1
Caption: and LNCaP xenografts, respectively, at three days. The activation of RB1 also explains 81, **10**  Additional File 10Table S6: Increased Transcriptional Activity of RB1; table  Click here for file
Genes (181): RANBP1, PCLAF, NCAPD2, MYBL2, CDC20, BRCA1, SKP2, HMGB3, POLD1, HMGB2, TFRC, SLBP, CBX3, ATAD2, TTK, MCMBP, CENPM, CDCA3, CDCA4, RCC2, PLK4, AURKB, CCNB2, FEN1, POLD3, CDR2, MELK, ASF1B, DLGAP5, CCNE1, CDCA8, EXOSC9, MKI67, CSRP2, RNF26, ORC6, HJURP, RFC4, SH3BP4, HMGN2, ESPL1, IER2, KIF4A, UBE2C, TGFB2, TFDP1, RACGAP1, CDC25A, USP1, PPIG, DNMT1, GPSM2, SNTB2, GSR, TMPO, EPS8, TYMS, TK1, CDKN3, FAM111A, CDCA7L, BUB1B, NSD3, TMEM97, BARD1, PCNA, TCF19, ZNF195, DHFR, CHAF1B, RRS1, DONSON, MCM4, UBR7, POLA1, EED, HNRNPC, CDC25B, EHD3, BLM, KIF20A, FBXO5, UHRF1, RAD51, NUCKS1, WEE1, CENPK, CKS2, RFC5, RECQL4, NUSAP1, PRC1, B4GALT6, FANCL, MCM8, NXT1, LMNB1, PTTG1, WDHD1, SPC25, ANLN, MTHFD1, PBX3, RMI1, NFIC, CDK2, LIG1, TIMELESS, PSRC1, RFC3, CCNB1, MCM3, CDC45, CDT1, HMGB1, TOPBP1, FANCD2, CCNA2, VRK1, SAXO6, TCOF1, H2AZ1, DYNLRB1, HMMR, RRM2, NAP1L1, CDKN1A, ORC1, PKMYT1, GPRC5A, MCM10, CDC7, DUT, LBR, EZH2, FH, CCNF, SUZ12, HAUS1, TUBG1, TOP2A, MCM6, PMEPA1, PRIM1, GINS1, CHAF1A, RPA3, TIPIN, BTG3, RRM1, AURKA, MCM5, MCM7, TROAP, INCENP, RAB27A, MSH2, APPL2, DEK, CASP2, FANCA, TOB2, DSCC1, RAD51AP1, UNG, KIF18A, CDCA7, PLK1, GPR19, KANK2, PSMC3IP, RPA2, GMNN, DCK, STMN1, KIFC1, HACD3, H1-0, MCM2, CDCA5, CITED2

Column: 1471-2164-11-419-S11.XLS-Sheet1-Table_S7_Increased_CDKN1A_Activity
Caption: and LNCaP xenograft three day experiments, respectively. Increased CDKN1A activity also explains 58, 84, **11**  Additional file 11Table S7: Increased CDKN1A Activity; table  Click here for file
Genes (145): RRAS, FANCI, KNSTRN, CDC25A, HNRNPA2B1, TCERG1, RFC3, RRM2, RFC4, CRLS1, RACGAP1, NCAPG, ODC1, DLGAP5, FOXM1, LMNB2, DHFR, KIF2C, UBE2S, SLC7A5, HMGB1, RAD54L, MCM6, PCLAF, CEP55, NKTR, NCAPD3, SPOCK1, COG1, NSD2, HMGB2, CCNA2, FANCG, ATAD2, NDRG1, INHBA, SMC4, HMMR, CCNB1, ORC1, LUC7L3, UBE2C, GRN, ZNF84, TRIP13, DDX11, EZH2, H2AC18, SFPQ, LMNB1, PRC1, TXNIP, CACYBP, ANLN, H2AZ1, BUB1B, MCM3, SPAG5, CENPF, NCAPH, RAD21, ZWINT, MCM4, MDC1, TPX2, CDC25B, OPTN, POLA1, ZSWIM8, MCM2, KNTC1, CDKN3, PSAP, ING1, UHRF1, H2AZ2, P4HA1, CDC20, IL32, CHAF1B, CDC6, WDHD1, AURKB, LAMB2, G3BP1, MAD2L1, LIG1, TMEM97, CDC45, ALYREF, TOP2A, UBE2L6, KIF20A, CIT, FN1, CHEK1, TOM1L2, PBK, PPIH, MYBL2, APP, PSAT1, AURKA, TYMS, PCNA, HNRNPD, ITGB3, PNN, CTSB, SMC2, TTK, TSEN15, CCNA1, KIFC1, TUBB3, LGALS3BP, MCM7, ARL6IP1, GAA, EXO1, TMPO, AIMP1, GALNS, ASPM, TROAP, RPA3, TPP1, RRM1, KRT23, PLAT, CDKN1A, TUBG1, BUB1, SPDL1, UBE2T, PHGDH, DTL, TK1, MKI67, PARP2, CENPA, BUB3, THAP12, CKS1B, PLK1

Column: 1471-2164-11-419-S8.XLS-Sheet1-Table_S5_Decreased_TFRC_Activity
Caption: the predicted activity are represented in Additional file 2 Table S2 and Additional file **8**  Additional file 8Table S5: Decreased TFRC Activity; table  Click here for file
Genes (179): MAOA, POLD4, CITED2, KLF10, PLK1, MARCHF6, FKBP5, PTGER3, CDC20, YPEL2, MYH14, YPEL5, DEPDC1B, JUNB, WIPI1, DIAPH3, PYM1, RAD54B, NSD2, BBOF1, NUDT1, TXNIP, GLUD1, SCD, SEC14L1, C1RL, TOP2A, PLEKHG4B, DNAJC4, HLA-DQB1, SCIN, ABCC3, SACK1D, TFPI, INPP4B, TMEM107, TCF7L2, CHAF1A, XPO5, TTK, ADGRA2, PRC1, CCNB1, GNG7, MGME1, KIF11, ACACA, CAPS, ID2, TSC22D3, VAMP3, RRM2, ARSD, ANXA4, RCBTB2, TCEAL3, FBXO5, PLK2, BTG1, DEPDC1, EIF1, DEPP1, TFRC, CENPE, CKS1B, GINS3, SATB1, G3BP1, HPGD, TMEM115, NPNT, ZBED2, TUBD1, TACC3, PIM1, ZBTB20, AKAP12, ERCC6L, GLUD2, NDC80, CENPF, HELLS, KIF20A, PLXNA1, DTX4, RANBP1, IGSF3, KIF4A, RNF144B, KREMEN1, IFT80, GPSM1, CREBRF, ALDH2, SETMAR, TRIM8, CLDN1, CDC42EP3, NOP53, BIRC5, SHCBP1, SEMA6A, MYO5B, SESN1, CEP55, NR3C2, H2AC25, ASNS, SAT1, SPC25, DBF4, HS1BP3, APBA3, RAB3GAP2, IDNK, SGO2, CENPA, PLK4, PSMG4, GTSE1, TSC22D1, SLC2A12, PPP1R15A, MND1, POLE2, MXD4, MYBL2, FTH1, NIPAL2, FOXM1, ARHGAP11A, RAD1, SQSTM1, PTGR1, PPP1R11, BUB1B, HSPH1, PLEKHH1, PLAAT4, PALLD, SH3YL1, LMO2, ADAMTS1, SYTL1, EXOSC9, TBC1D1, NCAPH, ANKRD50, CKAP2L, PCGF5, BUB1, FGFR2, CCNA2, F11R, ANLN, AURKB, AURKA, NUP50, KLF6, CCL28, DCP2, DLGAP5, GSDMB, TRA2A, TP53INP1, UBE2H, TPCN1, CDC6, RGS2, HMMR, MAP3K12, FAXDC2, DNA2, SAMD4A, MMP2, CFAP53, GNAQ, JUN, MYNN

Column: 1471-2164-11-419-S2.XLS-Sheet1-Table_S2_Increased_Transcriptional_Activity_of_FOXO1_and_FOXO3
Caption: AKT directly phosphorylates FOXO1A and FOXO3A at T**2**  Additional file 2Table S2: Increased Transcriptional Activity of FOXO1 and FOXO3; table  Click here for file
Genes (145): AIMP2, DAAM1, DLGAP5, CENPK, TPM3, ANLN, CLU, SEMA3C, MND1, MYBL1, FERMT2, HYAL3, TNFAIP8, FOSL2, FOXO1, CEP55, GINS2, BUB1, TYMS, CD55, COL5A2, RBL2, ARG2, STAT2, NUF2, TNFSF10, PLK4, DTL, IGFBP3, DUSP4, BRIP1, TK1, TOP2A, RHOU, SESN1, STK17A, TGFBR3, CDC45, TACC1, DEPP1, RAD51AP1, PAPLN, ANGPTL4, PSAT1, FXYD3, DST, BIRC5, FKBP5, EXO1, AURKB, PDK2, ADARB1, CDKN1C, KIAA1217, INSR, HMMR, TP53INP1, DCN, PPARG, PWWP3B, GCLC, E2F7, MBNL2, ID1, IFRD2, UHRF1, MCM5, SLCO4A1, FBXO32, SAT1, TFRC, HBP1, MCM6, MKI67, BNIP3L, UBR5, KRT19, ERBB3, GABARAPL1, JMJD1C, CDCA2, CDK4, TNC, NCAPG, CYP2E1, PBK, DAPK1, ZNF367, CITED2, TTK, SQOR, DEPDC1, LOX, KIF18A, SOX4, MAP3K5, SPC25, EFEMP1, CCNDBP1, NCS1, ASPM, SMAD4, CTSL, RRM2, OGT, PAWR, PDK4, NSMCE1, CCNE2, CDKN1B, CENPF, NUCLEOLIN, JAK1, CCNG2, IGFBP1, PCLAF, PNRC1, TSPAN5, IQGAP3, PSAP, RICTOR, IGFBP5, PRC1, TPD52L1, FOXP1, TXNDC16, CBLB, ANK3, BCL6, ATP8A1, NUSAP1, BTG1, SHCBP1, ARHGAP11A, BCL2L11, HPGD, KIF20A, GLUL, IGFBP7, COL18A1, PCNA, CCND1, NEK2, SATB1, PCK2

Column: 1471-2164-11-419-S2.XLS-Sheet1-Unnamed_11
Caption: AKT directly phosphorylates FOXO1A and FOXO3A at T**2**  Additional file 2Table S2: Increased Transcriptional Activity of FOXO1 and FOXO3; table  Click here for file
Genes (59): UBR5, CBLB, CCNG2, MXI1, LIMK2, IGFBP1, DEPP1, PPM1D, HBP1, CD55, SAT1, ODC1, CPEB4, CCPG1, PGM2L1, EXT1, PNPLA6, MXD1, FBXO32, SESN1, FXYD3, FOXO1, SMAD4, PNRC1, PDK4, TNFAIP8, LGMN, ATP8A1, JAK1, CCND1, BTG1, DCN, TNFSF10, CCNE2, TP53INP1, BNIP3L, TSC22D3, TCP11L2, KLF6, MXD4, GLCCI1, RBL2, AIMP2, HMGCS2, BCL2L11, CDKN1B, TGFB2, SIRT1, PCK2, CITED2, PINK1, OGT, HPGD, SATB1, OSBPL9, SELENOP, DST, CDK4, DAAM1

Column: 1471-2164-11-419-S5.XLS-Sheet1-Table_S4_Decreased_Transcriptional_Activity_of_MYC_In_SKOV3_Cell_Culture_at_2_Hours
Caption: decreased MYC activity is observed as early as two hours after treatment (Additional file **5**)  Additional file 5Table S4: Decreased Transcriptional Activity of MYC In SKOV3 Cell Culture at 2 Hours; table  Click here for file
Genes (10): HSPA1A, HBP1, CCNE1, CRIPT, EPHA2, CDKN1B, DNAJB1, CRYAB, HSPA8, CCNG2
